Gene lists read by software from the paper's tables and supplementary files (Rummagene). Names were converted to human gene symbols, whatever the organism studied; row order is not kept.

Genes (16): ACHE, AR, CDK2, PRSS1, GABRA1, NOS3, DPP4, PPARG, NOS2, ADRB2, ESR1, F2, SCN5A, PRKACA, PTGS1, PTGS2
Column: main.nxml--Gene_symbol
Caption: networks were presented using Cytoscape (Cytoscape Consortium, San Diego, California, USA) [37] (Fig. 4, **Table 1**)  Top 10 targets in each network with different thresholds for OB and DL0.00, 0.00PTGS2F2DPP4ARACHEESR1PTGS1PRSS1NOS3NOS2GABRA1PPARGCDK2ADRB2PRKACASCN5A

Paper: PMC5766701
